Paper: PMC8197938
Source: Rummagene, which extracts columns of genes from supplementary tables. Genes are given as human symbols even where the study used another organism, and not in the table's order.

Column: ijms-22-05742.nxml--Cardiological
Caption: **Table 3**  List of major mitochondrial and nuclear (mtDNA and nDNA) genes collected through literature and database research over the past ten years in association with mitochondrial heart diseaseAARS2ACAD9ACADVLAGKBOLA3BSCL2COA3COA5COA6COQ2COQ4COQ6COQ7COQ8ACOQ9COX10COX14COX15COX20COX6B1C1QBPCPT2DNAJC19DRP-1ECHS1ELAC2ETFAETFBETFDHFIS1FOXRED1FXNGTPBP3HADHAHADHBKARS1LRPPRCMCEEMFN1MFN2MMAAMMABMMACHCMMADHCMMUTMRPL3MRPL44MRPS22MTO1NCOA6NDUFA1NDUFA10NDUFA11NDUFA2NDUFAF1NDUFAF2NDUFAF3NDUFAF4NDUFAF5NDUFB3NDUFB7NDUFB9NDUFS1NDUFS2NDUFS3NDUFS4NDUFS6NDUFS7NDUFS8NDUFV1NDUFV2NFU1NR4A1NUBPLOPA1PARS2PCCAPCCBPDSS1PDSS2POLGQRSL1RCC1RMND1SCO1SCO2SDHASDHAF2SDHDSLC19A2SLC22A5SLC25A3SLC25A4SLC25A20SURF1TAZTMEM70TOP3ATRMT5TSFMTUFMTYMPYARS2MT-ATP6MT-ATP8MT-CO1MT-CO2MT-CO3MT-CYBMT-ND1MT-ND2MT-ND4MT-ND5MT-ND6MT-RNR1MT-RNR2MT-TEMT-TFMT-TGMT-THMT-TIMT-TKMT-TL1MT-TL2MT-TNMT-TPMT-TRMT-TTMT-TVMT-TW
Genes (15): COX6B1, FXN, MRPL3, MRPL44, MT-CYB, MT-ND1, MT-ND4, MT-ND5, NDUFA2, NDUFAF1, NDUFS2, NDUFV2, SDHD, TK2, TMEM70
